Gene lists read by software from the paper's tables and supplementary files (Rummagene). Names were converted to human gene symbols, whatever the organism studied; row order is not kept.

Genes (48): ACTB, ACTR3, ALDOA, ARPC1B, ARPC2, ARPC4, ARPC5, C5, C8A, CDC42, CFL1, COL6A2, CORO1A, CYFIP1, ENO1, F2, FCER1G, FGA, FGB, FGG, FN1, GAPDH, GNAI2, GNAI3, ILK, ITGA2, ITGA6, ITGB1, LYN, MYH9, MYL12A, NCKAP1, PFKL, PFN1, PGK1, RAC1, RAC2, RAP1B, TLN1, TNC, TPI1, TUBA4A, TUBB, TUBB4B, VASP, VCL, VWF, WASF2
Column: 41467_2025_58252_MOESM1_ESM.pdf-2-Gene_name

Genes (12): ADK, APOE, CDC42, FABP5, ITM2B, LXN, MCAT, PAQR4, PLCD1, PRDX6, RIDA, VSX2
Column: 41467_2025_58252_MOESM10_ESM.xlsx-Supplementary_Data_8-Unnamed_2

Genes (1802): A2M, AARS1, AARS2, AASDHPPT, AASS, ABAT, ABCB6, ABCB7, ABCD3, ABCE1, ABHD12, ABHD16A, ABI2, ABR, ABRAXAS2, ACAA1, ACAA2, ACAD8, ACAD9, ACADVL, ACIN1, ACLY, ACO1, ACOT13, ACOT9, ACOX1, ACSL1, ACSL3, ACSS3, ACTA2, ACTB, ACTL6A, ACTN1, ACTN4, ACTR1B, ACTR2, ACTR3, ADAM10, ADD1, ADD3, ADGRG1, ADH5, ADPGK, ADPRS, ADRM1, AEBP1, AFG3L2, AGK, AGL, AGO3, AGPAT5, AGPS, AGRN, AGT, AHCY, AHCYL2, AHNAK, AIFM1, AIMP1, AIMP2, AIP, AK1, AK2, AK3, AK4, AKAP12, AKR1A1, AKR1B1, AKR1C3, AKR7A2, ALB, ALCAM, ALDH1A1, ALDH1L1, ALDH2, ALDH3A1, ALDH3A2, ALDH4A1, ALDH5A1, ALDH6A1, ALDH7A1, ALDH9A1, ALDOA, ALDOC, ALOX5AP, ALYREF, AMER2, AMPD2, ANK2, ANKFY1, ANLN, ANO6, ANP32A, ANP32E, ANXA1, ANXA11, ANXA2, ANXA3, ANXA4, ANXA5, ANXA6, AP1B1, AP1M1, AP1S2, AP2A1, AP2B1, AP2M1, AP2S1, AP3D1, AP3M1, AP5Z1, APEH, API5, APMAP, APOA1, APOA4, APOB, APOD, APOE, APOH, APOL2, APOO, AQP1, AQP4, ARAF, ARCN1, ARF3, ARF4, ARFGAP3, ARFIP1, ARG1, ARHGAP1, ARHGAP21, ARHGDIA, ARHGDIB, ARHGEF2, ARHGEF6, ARL6IP5, ARL8A, ARL8B, ARPC1B, ARPC2, ARPC4, ARPC5, ARPC5L, ASAH1, ASMTL, ASPH, ASPN, ASS1, ASTN2, ATAD3A, ATAT1, ATG3, ATL3, ATP13A1, ATP1A1, ATP1A2, ATP1A3, ATP1B1, ATP1B2, ATP1B3, ATP2A2, ATP2A3, ATP2B1, ATP2B4, ATP5F1A, ATP5F1B, ATP5F1C, ATP5ME, ATP5MF-PTCD1, ATP5MG, ATP5MJ, ATP5MK, ATP5PB, ATP5PO, ATP6V0A1, ATP6V0C, ATP6V1A, ATP6V1C1, ATP6V1D, ATP6V1E1, ATP6V1G1, ATP6V1H, ATXN10, ATXN2, AZU1, BAG3, BASP1, BAX, BAZ1B, BBOX1, BCAN, BCAP31, BCAS1, BCAT1, BCLAF1, BDH2, BLMH, BLTP2, BLVRB, BPNT1, BRI3BP, BRIX1, BROX, BSG, BST1, BST2, BTBD17, BTF3, BTF3L4, BTN3A2, BZW1, BZW2, C10orf90, C1QA, C1QB, C1QBP, C1QC, C3, C4B_2, C5, C5AR1, C6, C8A, C8B, C8G, C9, CA1, CA12, CA2, CAB39, CACNG6, CACYBP, CAD, CADM2, CADM3, CADM4, CALD1, CALML5, CALR, CALU, CAMK1, CAMK2A, CAMK2B, CAMK2D, CAMP, CAND1, CANX, CAP2, CAPG, CAPN1, CAPN5, CAPNS1, CAPRIN1, CAPS, CAPZA1, CAPZA2, CAPZB, CARS1, CASK, CASP1, CASP14, CAT, CAVIN1, CBR1, CBR3, CBX5, CC2D1A, CCAR2, CCDC47, CCDC50, CCT2, CCT3, CCT4, CCT5, CCT7, CCT8, CD109, CD14, CD151, CD163, CD177, CD276, CD2BP2, CD47, CD59, CD63, CD81, CDC25B, CDC37, CDC42, CDC42BPB, CDC42EP4, CDH2, CDK5, CDS2, CEACAM1, CEACAM6, CELF1, CEP170, CEP41, CERS1, CERS2, CES1, CFI, CFL1, CFL2, CHCHD2, CHCHD3, CHD4, CHDH, CHI3L1, CHL1, CHMP1A, CHMP2A, CHMP4B, CHMP6, CHST9, CHTOP, CIBAR2, CIRBP, CKAP4, CKAP5, CKB, CLASP2, CLC, CLIP1, CLIP2, CLPTM1, CLTA, CLTC, CLU, CMAS, CMPK1, CNDP2, CNN3, CNP, CNTN1, CNTNAP1, COL12A1, COL14A1, COL15A1, COL16A1, COL18A1, COL1A1, COL1A2, COL3A1, COL4A1, COL4A2, COL5A2, COL5A3, COL6A1, COL6A2, COL6A3, COLGALT1, COPA, COPB2, COPG1, COPS4, COPS5, CORO1A, CORO1B, CORO1C, CORO2B, CORO7-PAM16, COTL1, COX4I1, COX6C, COX7A2, COXFA4, CP, CPB2, CPNE1, CPNE3, CPT1A, CPVL, CRABP1, CRABP2, CRAT, CRIP2, CRK, CROCC, CRTAP, CRYAB, CRYL1, CRYM, CRYZ, CS, CSDE1, CSE1L, CSMD1, CSNK2A2, CSRP1, CSRP2, CSTA, CSTB, CTAGE6, CTBP1, CTHRC1, CTNNA2, CTNNB1, CTNND1, CTNND2, CTPS1, CTSB, CTSD, CTSG, CTTN, CUL1, CUL3, CUL4A, CUL5, CYB5B, CYB5R1, CYB5R3, CYBB, CYBC1, CYBRD1, CYC1, CYCS, CYFIP1, CYP1B1, CYRIB, DAD1, DBI, DBN1, DBNL, DCAKD, DCD, DCLK1, DCLK2, DCN, DCTN1, DCTN2, DCX, DDAH2, DDB1, DDOST, DDRGK1, DDX1, DDX17, DDX19B, DDX21, DDX23, DDX39A, DDX3X, DDX46, DECR1, DEFA1, DEK, DERA, DES, DGUOK, DHRS7, DHRS7B, DHX30, DHX9, DIP2B, DKC1, DLD, DLG1, DLST, DNAJA1, DNAJA2, DNAJB1, DNAJB11, DNAJB2, DNAJB6, DNAJC10, DNAJC2, DNAJC8, DNM1, DNM1L, DNM3, DNPEP, DOCK7, DPM1, DPP3, DPP6, DPP7, DPT, DPY19L1, DPY19L3, DPYD, DPYSL2, DPYSL4, DPYSL5, DRAP1, DRG2, DSC1, DSG1, DSP, DSTN, DTD1, DTNA, DUSP3, DYNC1H1, DYNC1LI1, DYNC1LI2, ECH1, ECHDC1, ECHS1, ECI2, ECPAS, EDF1, EEA1, EEF1A1, EEF1B2, EEF1D, EEF1G, EEF2, EEFSEC, EFEMP1, EFHD2, EFTUD2, EHD1, EHD4, EIF1AX, EIF2AK2, EIF2B3, EIF2S1, EIF2S2, EIF2S3, EIF3A, EIF3B, EIF3C, EIF3D, EIF3E, EIF3G, EIF3J, EIF3L, EIF4A1, EIF4A2, EIF4A3, EIF4G1, EIF4H, EIF5, EIF5A, EIF5B, EIF6, ELANE, ELAVL1, ELAVL4, ELMO2, ELMOD2, EMC1, EMC3, EMD, EMILIN1, ENDOD1, ENG, ENO1, ENOPH1, ENPP6, EPB41L1, EPB41L2, EPB41L3, EPDR1, EPHX1, EPM2AIP1, EPRS1, ERAP1, ERGIC1, ERLIN2, ERO1A, ERP29, ERP44, ESD, ESYT1, ESYT2, ETF1, ETFA, ETFB, EWSR1, EXOC1, EXOC3, EXOC6B, EZR, F2, FABP5, FABP7, FADS6, FAF2, FAM120A, FAM120C, FAM162A, FAM169A, FANCM, FAP, FARP1, FARSA, FARSB, FASN, FBL, FBN1, FCER1G, FCGBP, FCGR1A, FCN1, FDPS, FDXR, FEN1, FERMT2, FERMT3, FGA, FGB, FGG, FH, FIP1L1, FIS1, FKBP10, FKBP15, FKBP2, FKBP5, FKBP8, FKBP9, FLG, FLG2, FLII, FLNA, FLNB, FLNC, FMNL1, FMNL2, FN1, FN3K, FN3KRP, FOLR2, FPR1, FSCN1, FTH1, FTL, FUS, FXR1, FXYD1, FYB1, FYTTD1, G2E3, G3BP1, G3BP2, G6PD, GAB1, GABARAPL2, GALK1, GANAB, GAP43, GAPDH, GAPVD1, GART, GATM, GBE1, GBP1, GBP2, GC, GCA, GCC1, GCLC, GCN1, GDI1, GDI2, GET3, GFAP, GFPT1, GGCT, GIMAP1, GJA1, GLG1, GLIPR2, GLOD4, GLS, GLUD1, GLUL, GMFG, GMPPA, GNA11, GNA13, GNAI1, GNAI2, GNAI3, GNAO1, GNAQ, GNAS, GNB1, GNB2, GNB4, GNG12, GNL1, GOLIM4, GOLT1B, GOT2, GPC1, GPD1, GPI, GPM6A, GPM6B, GPNMB, GPRC5B, GPS1, GPX1, GPX4, GRB2, GRHPR, GRIPAP1, GSDME, GSK3A, GSR, GSS, GSTK1, GSTM3, GSTO1, GSTP1, GTF2I, GUSB, GYG1, H1-10, H1-5, H2AC4, H2AJ, H2AZ2, H2BC11, H2BC12, H3-3B, H3-7, H4C8, H6PD, HACD3, HADHA, HADHB, HAPLN1, HARS1, HBA2, HBB, HBD, HDGFL2, HDLBP, HEBP1, HEPACAM, HGS, HINT1, HIP1, HIP1R, HK1, HK3, HLA-DQB1, HM13, HMGCL, HMOX1, HNMT, HNRNPA0, HNRNPA1, HNRNPA2B1, HNRNPA3, HNRNPC, HNRNPD, HNRNPDL, HNRNPF, HNRNPH1, HNRNPH2, HNRNPH3, HNRNPK, HNRNPM, HNRNPR, HNRNPU, HNRNPUL2, HOMER3, HP, HP1BP3, HPX, HRG, HRNR, HS1BP3, HSD17B10, HSD17B11, HSD17B4, HSDL1, HSDL2, HSP90AA1, HSP90AB1, HSP90B1, HSPA1A, HSPA2, HSPA4, HSPA5, HSPA8, HSPA9, HSPB1, HSPD1, HSPE1, HSPG2, HSPH1, HUWE1, HVCN1, HYOU1, IARS2, ICAM1, ICAM3, IDH1, IDH2, IDH3B, IFI16, IFIT1, IGF2BP2, IGF2R, IGFBP2, IGFBP7, IGH, IGL, IGSF8, IKBIP, IKBKG, IL16, IL1RAP, ILF2, ILK, IMPDH2, INA, INPPL1, IPO9, IQGAP2, IST1, ITGA1, ITGA2, ITGA6, ITGA7, ITGAM, ITGAV, ITGB1, ITGB4, ITIH1, ITIH2, ITIH4, ITPR2, IVD, JAGN1, JAM2, JCHAIN, JUP, KARS1, KBTBD11, KCNN3, KCTD12, KHDRBS1, KHDRBS3, KHSRP, KIF21A, KIF5B, KIF5C, KLC1, KLHL34, KLK11, KLKB1, KMT2C, KNG1, KPNA2, KPNA3, KPNA4, KPNB1, KPRP, KRAS, KRT1, KRT10, KRT14, KRT16, KRT17, KRT2, KRT25, KRT5, KRT6A, KRT6B, KRT77, KRT78, KRT9, KTN1, L3HYPDH, LACRT, LAMA2, LAMA4, LAMA5, LAMB1, LAMB2, LAMC1, LAMP1, LAMP2, LAMTOR1, LAMTOR4, LANCL1, LANCL2, LAP3, LARP1, LARS1, LARS2, LASP1, LBP, LBR, LCMT1, LCN1, LCN2, LCP1, LDHA, LDHB, LEMD2, LETM1, LGALS1, LGALS3BP, LGALS7, LIMA1, LIMS4, LIN7C, LITAF, LLGL1, LMAN1, LMAN2, LMF2, LMNA, LMNB1, LMNB2, LNPK, LONP1, LOXL2, LPAR1, LPCAT2, LPCAT3, LRP1, LRPAP1, LRPPRC, LRRC40, LRRC47, LRRC59, LSAMP, LTB4R, LTF, LUC7L2, LUM, LYN, LYZ, M6PR, MACF1, MACROH2A1, MACROH2A2, MAG, MAGED2, MAGI2, MAGT1, MAOA, MAOB, MAP1A, MAP1B, MAP1LC3B, MAP1S, MAP2, MAP2K1, MAP4, MAP4K4, MAP6, MAPK1, MAPK3, MAPRE1, MAPRE2, MAPT, MARCKS, MARCKSL1, MATR3, MCAM, MCCC1, MCM2, MCM3, MCM7, MDH1, MDH2, ME1, ME2, MEST, MFAP2, MFN2, MGAT1, MGST1, MGST2, MGST3, MICAL1, MKRN3, MLEC, MNDA, MOB1A, MOBP, MOG, MOXD1, MPC2, MPO, MRC2, MRPL23, MSI1, MSN, MT-ATP6, MT-CO2, MT-ND4, MT1M, MTA2, MTCH1, MTCH2, MTDH, MTHFD1, MTM1, MTPN, MTTP, MVD, MVP, MX1, MXRA5, MYEF2, MYG1, MYH10, MYH11, MYH14, MYH9, MYL12A, MYL6, MYL9, MYO1G, MYO6, MYOF, NACA, NADK2, NAE1, NAGK, NAMPT, NANS, NAP1L1, NAPA, NARS1, NASP, NAT10, NCAM1, NCAM2, NCAN, NCEH1, NCF2, NCF4, NCKAP1, NCOA5, NCSTN, NDRG1, NDRG2, NDUFA11, NDUFA13, NDUFA2, NDUFA6, NDUFA9, NDUFV1, NEDD8-MDP1, NEFH, NEFL, NEFM, NEK6, NEK9, NEMF, NES, NFASC, NFIA, NFX1, NGLY1, NHERF1, NIBAN1, NIBAN2, NID1, NID2, NIPSNAP1, NIPSNAP2, NLN, NME1, NME1-NME2, NMRAL1, NNMT, NNT, NOLC1, NOMO1, NONO, NOP2, NOP56, NOVA2, NPC1, NPEPL1, NPM1, NPTN, NR0B1, NRCAM, NRP1, NRP2, NSF, NSFL1C, NSUN2, NT5C1A, NT5E, NTPCR, NUCKS1, NUCLEOLIN, NUDC, NUDCD2, NUDT3, NUMA1, NUP155, NUP205, NUP210, NUTF2, NXN, OCEL1, OCIAD1, ODR4, OFD1, OGDH, OGN, OLA1, OLFM4, OPA1, OSTC, OXCT1, P4HA1, P4HA2, P4HB, PA2G4, PABPC1, PABPC4, PABPN1, PACSIN2, PADI2, PADI4, PAFAH1B1, PAICS, PAIP1, PAK2, PALLD, PANK4, PARK7, PARP1, PARVA, PBXIP1, PC, PCBP1, PCBP2, PCCA, PCLO, PCMT1, PCYOX1, PCYT2, PDAP1, PDCD6IP, PDGFRB, PDHA1, PDHB, PDIA3, PDIA4, PDIA5, PDIA6, PDLIM3, PDLIM5, PDXP, PEA15, PEBP1, PEF1, PEX3, PFKL, PFKM, PFKP, PFN1, PFN2, PGAM1, PGAM5, PGAP1, PGD, PGK1, PGLS, PGM1, PGM2, PGM2L1, PGRMC1, PGRMC2, PHB1, PHB2, PHGDH, PHLDB1, PHYHIPL, PICALM, PIN1, PIP, PKM, PKP1, PLCB3, PLCD1, PLCD3, PLCG2, PLD3, PLEC, PLG, PLIN2, PLOD1, PLP1, PLP2, PLPBP, PLS3, PLTP, PLVAP, PLXNB2, PML, PMP2, PMPCA, PMVK, PNN, PNP, PNPT1, POFUT1, POGLUT3, POLR2B, PON2, POR, POSTN, POU4F3, PPA1, PPCS, PPIB, PPIC, PPM1B, PPP1CB, PPP1R12A, PPP1R7, PPP2R1A, PPP3CA, PRAF2, PRDX1, PRDX4, PRDX5, PRDX6, PREP, PREX1, PRKAA1, PRKACA, PRKAR1A, PRKAR2A, PRKCA, PRKCB, PRKCD, PRKCSH, PRKDC, PRMT1, PRNP, PROS1, PRPF19, PRPF6, PRPF8, PRPS1, PRPS2, PRPSAP1, PRPSAP2, PRSS22, PRSS3, PRXL2A, PSAP, PSIP1, PSMA1, PSMA2, PSMA4, PSMA7, PSMB3, PSMB5, PSMB6, PSMB9, PSMC1, PSMC4, PSMC5, PSMC6, PSMD1, PSMD11, PSMD12, PSMD13, PSMD2, PSMD3, PSMD6, PSMD8, PSME1, PSME2, PSME3, PSPC1, PSPH, PTBP1, PTGES3, PTGFRN, PTK2, PTPA, PTPN1, PTPN11, PTPN6, PTPRA, PTPRC, PTPRZ1, PTTG1IP, PTX3, PUF60, PURA, PURB, PYGB, PYGL, QKI, RAB10, RAB11A, RAB11FIP1, RAB12, RAB14, RAB18, RAB1A, RAB1B, RAB27A, RAB2A, RAB35, RAB3GAP2, RAB5A, RAB5B, RAB5C, RAB6A, RAB6B, RAB7A, RAB8B, RAB9A, RABEP1, RAC1, RAC2, RACK1, RAD50, RAE1, RALA, RALB, RAN, RAP1B, RAP1GDS1, RAP2A, RARS1, RASA4, RBM14, RBM25, RBM3, RBM4, RBM8A, RBMX, RBP4, RCC1, RCC2, RCN1, RDH11, RDH14, RDX, RECQL, RELA, RER1, RHEB, RHOA, RHOB, RHOG, RHOT1, RIC8B, RIDA, RIMS2, RMDN3, RNASE3, RNF170, RNH1, RNPEP, RNPS1, RO60, ROCK2, RP2, RPA1, RPL10, RPL10A, RPL11, RPL12, RPL13, RPL13A, RPL14, RPL15, RPL18, RPL18A, RPL19, RPL21, RPL23, RPL23A, RPL24, RPL26, RPL27, RPL27A, RPL28, RPL29, RPL30, RPL32, RPL34, RPL35, RPL35A, RPL36, RPL37A, RPL38, RPL4, RPL5, RPL6, RPL7, RPL7A, RPL8, RPL9, RPLP2, RPN1, RPN2, RPS10, RPS11, RPS12, RPS13, RPS14, RPS16, RPS17, RPS18, RPS19, RPS2, RPS20, RPS21, RPS23, RPS25, RPS27L, RPS28, RPS3, RPS3A, RPS4X, RPS5, RPS6, RPS6KC1, RPS7, RPS8, RPS9, RPSA, RRAGB, RRAGD, RRAS2, RRBP1, RRM2B, RRP9, RSL1D1, RSU1, RTCA, RTCB, RTN4, RUFY3, RUVBL1, RUVBL2, S100A10, S100A13, S100A4, S100A6, S100A7, S100A8, S100B, SAA2-SAA4, SACM1L, SAE1, SAMHD1, SAMM50, SAR1B, SART3, SBDS, SBSN, SCAMP3, SCARA3, SCARB2, SCCPDH, SCD5, SCFD1, SCGB1D1, SCIN, SCO1, SCP2, SCRN1, SDHA, SDHB, SDR39U1, SEC11A, SEC14L2, SEC22B, SEC24C, SEC31A, SEC61A1, SEC61B, SERBP1, SERPINA1, SERPINA3, SERPINB1, SERPINB12, SERPINB3, SERPINB6, SERPINC1, SERPIND1, SERPINF2, SERPING1, SERPINH1, SET, SF1, SF3A1, SF3B1, SF3B2, SF3B3, SF3B6, SFPQ, SFXN1, SFXN3, SGPL1, SGTA, SH3BGRL, SH3BGRL3, SH3GL1, SH3GLB1, SH3PXD2B, SHMT1, SHTN1, SIRPB1, SIRT2, SLC14A1, SLC16A1, SLC16A3, SLC1A3, SLC1A4, SLC25A1, SLC25A11, SLC25A12, SLC25A13, SLC25A22, SLC25A24, SLC25A25, SLC25A3, SLC25A4, SLC25A5, SLC25A6, SLC2A1, SLC35B2, SLC35F6, SLC3A2, SLC44A1, SLC44A2, SLC4A1, SLC4A4, SLC7A5, SLIRP, SLK, SLMAP, SMARCA1, SMARCA4, SMARCB1, SMC1A, SMCHD1, SND1, SNRNP200, SNRNP70, SNRPA, SNRPB, SNRPD1, SNRPD2, SNRPD3, SNRPE, SNTA1, SNTB1, SNTB2, SNU13, SNX1, SNX12, SNX2, SNX27, SNX3, SNX5, SNX6, SOD2, SON, SORD, SORL1, SPAG9, SPARC, SPART, SPCS2, SPP1, SPTAN1, SPTBN1, SPTBN2, SPTLC2, SRI, SRM, SRP14, SRPRA, SRPRB, SRRT, SRSF1, SRSF10, SRSF2, SRSF3, SRSF4, SRSF6, SSB, SSBP1, SSR1, SSR4, SSRP1, STAT1, STAT3, STAT5A, STEAP3, STIP1, STK38, STMN1, STOM, STT3B, STUB1, STX12, STX1A, STX4, STXBP1, SUB1, SUCLA2, SUCLG2, SULT1A2, SUMF2, SUMO4, SUPT16H, SURF4, SYK, SYNCRIP, SYNGR2, SYNM, TAGLN, TAGLN2, TAP1, TAPT1, TARDBP, TARS1, TBC1D15, TBCA, TBCB, TBCD, TBL2, TBXAS1, TCEA1, TCP1, TENM4, TES, TGFBI, TGM2, TGM3, THBS1, THEM6, THOP1, THRAP3, THY1, TIA1, TIAL1, TIGAR, TIMP1, TJP1, TJP2, TK2, TKFC, TKT, TLN1, TM7SF2, TM9SF2, TMED10, TMED4, TMED7-TICAM2, TMED9, TMEM132E, TMEM14C, TMEM205, TMEM230, TMEM245, TMEM33, TMEM43, TMOD1, TMPO, TMT1A, TMT1B, TMX1, TNC, TNIK, TNPO1, TNR, TNS3, TOP1, TOP2B, TOR1AIP1, TP53RK, TPD52L2, TPI1, TPM1, TPM3, TPM4, TPP1, TPPP, TPPP3, TPR, TPT1, TRAM1, TRIM2, TRIM28, TSG101, TSLIG3B, TSN, TSPAN3, TSPO, TST, TTC1, TUBA1A, TUBA1C, TUBA4A, TUBB, TUBB2A, TUBB2B, TUBB3, TUBB4A, TUBB4B, TUBB6, TUBB8, TUBGCP2, TUFM, TWF1, TXNL1, TXNRD1, TYMP, U2AF1, UBA1, UBA6, UBE2M, UBE2N, UBE2O, UBLCP1, UBQLN2, UBTF, UCHL1, UFL1, UGGT1, UGP2, UMPS, UNC45A, UPF1, UQCRC1, UQCRC2, USO1, USP39, USP4, USP7, USP9X, UTRN, VAMP3, VAPA, VAPB, VARS1, VASP, VAT1, VAT1L, VCAN, VCL, VCP, VDAC2, VDAC3, VIM, VKORC1, VPS26B, VPS45, VPS4A, VTN, VWA1, VWA5A, VWF, WARS1, WASF2, WBP11, WDR1, WDR37, WDR81, WFS1, WLS, WNK1, XPNPEP1, XPO1, XPOT, XRCC5, XRCC6, YARS1, YBX1, YES1, YIF1A, YIF1B, YKT6, YLPM1, YTHDC1, YWHAB, YWHAE, YWHAG, YWHAH, YWHAQ, YWHAZ, ZC3HAV1, ZFR, ZMPSTE24, ZNF326, ZRANB2
Column: 41467_2025_58252_MOESM17_ESM.xlsx-Supplementary_Data_15-Supplementary_Data_15_Full_list_of_tissue_proteins_identified_in_GBM_tumour_biopsies_from_n_10_GBM_patients

Paper: PMC11986092
